Paper: PMC12031843
Gene lists read by software from the paper's tables and supplementary files (Rummagene). Names were converted to human gene symbols, whatever the organism studied; row order is not kept.

Column: 277_2025_6274_MOESM2_ESM.xlsx-Gene_Panel-Gene
Genes (482): QKI BRCA1 NFE2L2 GATA6 ZBTB2 H3-3A MDM2 BRD4 XRCC3 TP53 BACH1 CHEK1 PDK1 HLA-B DDR1 MAF CYP17A1 GATA2 TSHR FANCC PIK3CG FANCM MPL SMAD2 SOX10 KLHL6 EPCAM RAD51D AR PARP1 TIPARP EZH2 CYP3A4 UGT1A1 CD274 FLCN ABRAXAS1 NOTCH2 ERCC2 BCL2L2 NCOR1 ARFRP1 POLE ZNRF3 EWSR1 NFKBIA CHEK2 PARP3 FGF3 AKT2 GRIN2A GABRA6 DOT1L AMER1 LYN CDH1 DDR2 JAK2 SRC JAK3 PTCH2 WRN GNA11 FANCF MSH2 AURKB GATA3 GATA4 TDO2 KRAS MAP2K2 BRIP1 RAD52 FGF12 HSD3B1 NSD1 DNMT3A CALR SLC22A2 ABCB1 CIC NTRK1 PDGFRA MERTK ERRFI1 JAK1 INSR CDK4 HLA-C LRP1B EPHA7 ETV1 ARID1A CXCR4 SMARCA4 BTK FANCD2 TENT5C CCND1 RUNX1 GID4 BCR CHD4 ERBB4 EPHA3 FANCL HFE PPARG BLM NTRK2 FGFR4 CCND2 DIS3 TET2 VHL BARD1 MLH1 CDKN2B CDKN1B ZNF703 IKBKE ARID2 RAC1 CREBBP ALK ALOX12B PPP2R1A ABL2 ATR ERBB2 PLCG2 PRSS8 PMS2 SMAD3 RB1 NT5C2 MTHFR NF2 CYP1B1 FGFR2 MYC SOX2 STK11 KMT2C ABCC4 FANCG BCL2A1 MKNK1 ERCC4 IL7R GNA13 TGFBR2 SUFU RICTOR SPEN SMARCD1 ACVR1B CSF1R BCORL1 CD79B CBFB PIK3R1 TAF1 FGF23 SDHC RAD54L PIK3C2B AURKA RAF1 NF1 PTPN11 LMO1 APC MRE11 ASXL1 PARP4 CD79A CD22 KDM5C IGF1 TBX3 ESR1 CASP8 PHLPP2 TPMT NQO1 TNFAIP3 INPP4B PALB2 AXIN1 SLC34A2 ERBB3 APCDD1 AKT1 MST1R MTOR MLH3 FGFR1 PRKDC SDHD NUP93 SMARCB1 BTG1 EZR PAX5 BAP1 EED MAGI2 FGF6 SLCO1B3 PRKN CDH5 TMPRSS2 CDC73 C8orf34 PTPRO IDO1 LRP6 RAD51B ABCC2 CCND3 IKZF1 RSPO2 MUTYH FCGR3A CYP3A5 KMT2D CTCF RAD50 SMAD4 MTAP XPO1 HSP90AA1 AXIN2 PAK3 FH WT1 CARD11 NBN RUNX1T1 FOXP1 MDM4 XPC CRBN SDHB NPM1 PIK3CB CDK12 STAT3 ERCC3 IDH1 IGF2 CDKN2C TOP1 MEF2B PIK3C2G RARA HGF HNF1A LZTR1 RAD21 PTCH1 NKX2-1 PIK3CA TNF PTPRD FANCI CUL4A RPTOR PBRM1 MKNK2 SLC19A1 CRLF2 NTRK3 MITF CFTR PPP2R2A CDH2 DPYD STAG2 SGK1 BCOR CTNNA1 FAT3 CDK6 AXL KEL SOD2 JUN PIK3R2 SDC4 PDCD1LG2 SNCAIP KIT REL MCL1 FGF19 MEN1 ETV6 SETD2 TOP2A NRP2 HOXB13 PIM1 FLT1 FGF10 RANBP2 SYK TERT ATRX PRKCI NSD3 FGF7 PDCD1 CBL RAD51C CRKL CCNE1 KEAP1 BRCA2 RET SULT1A1 PNRC1 SOX9 FANCE RNF43 SDHA TP53BP1 BCL2 U2AF1 EPHB4 PRKAR1A FGFR3 PIK3C3 POLD1 MAP3K1 GEN1 KDM6A LTK TMEM127 NOTCH3 NRAS MSH6 ARAF DICER1 MAP2K1 IDH2 NUDT1 DAXX HRAS CHUK PPM1D SH2B3 BCL2L1 CYP2C8 MYB MYCN CSF3R XRCC1 VEGFA CUL4B CDH20 CUL3 ADGRA2 GATA1 EPHA5 FAS FOXL2 EPHB1 MAP3K13 PRDM1 IRS2 GLI1 CDKN1A PDGFRB FGF14 ARID1B PARP2 GNAS RPA1 KDR BMPR1A ABL1 CYP2C19 TSC2 IGF2R MYCL PRSS1 BCL6 CDK8 GSTP1 ESR2 ETV4 SF3B1 FLT4 HDAC2 MAPK1 ID3 NSD2 ITPA UMPS MAN1B1 CDKN2A SMO GALNT12 IRF2 GNAQ TNKS MET ZNF217 MAX NUTM1 SOCS1 TSC1 SPTA1 CEBPA GREM1 MAP2K4 RAD51 FANCA PAK5 NOTCH1 CTNNB1 XRCC2 GRM3 FAT1 CD74 NTHL1 MSH3 FRS2 ERG EPHB6 ERCC1 FUBP1 CYLD LRP2 CD70 ETV5 IGF1R NOTCH4 TNFRSF14 INHBA P2RY8 HLA-A FGF4 STAT4 MED12 AKT3 SPINK1 MYD88 KDM5A EGFR RBM10 PREX2 MC1R EP300 SPOP ABCG2 FBXW7 BTG2 TRRAP BRAF TNKS2 KMT2A TYMS HDAC1 ROS1 SLIT2 PTEN FLT3 CYP2D6 TYRO3 IRF4 ATM EMSY EPHA6 SDHAF2 IDO2 CCN6 TEK GSK3B CHD2

Column: 277_2025_6274_MOESM3_ESM.xlsx-Supplementary_Table_2-Hugo_Symbol; 277_2025_6274_MOESM3_ESM.xlsx-Supplementary_Table_2-Gene
Genes (7): EPHB1 PDGFRB KAT6A BARD1 HGF PMS2 NF1

Column: 277_2025_6274_MOESM4_ESM.xlsx-Supplementary_Table_3-Hugo_Symbol
Genes (450): NT5C2 NRP2 ABCC4 STK11 PPP2R2A EGFR FOXP1 CRKL GEN1 CARD11 MAN1B1 HRAS FGFR1 KAT6A NOTCH3 DOT1L CYLD HFE FGF14 PIK3R1 ERCC1 PLCG2 BCR NF2 FANCC FGFR2 MDM4 PHLPP2 IDH2 FGF19 FLT3 XRCC1 NKX2-1 MAX SMARCD1 SLC19A1 CYP2D6 NTRK3 CALR PIK3CA RAC1 SOCS1 NCOR1 EPCAM ETV6 CD70 INPP4B TDO2 MAP3K13 ABCB1 GATA3 KMT2D UGT1A6 BACH1 CYP17A1 SNCAIP NPM1 C8orf34 NTHL1 POLD1 DDR2 CBL RET NFKBIA CUL4B NBN EPHA3 XPO1 GATA6 TGFBR2 PBRM1 KMT2C SH2B3 RAD54L MAPK1 RAD51 SOX2 CD274 NSD3 PREX2 PRSS8 TMEM127 SLCO1B3 NSD2 GSK3B PDGFRB ABCG2 SDHB CSF3R IRF4 FAT1 RARA PIM1 SF3B1 AURKB PDCD1LG2 WRN PAK3 CHEK1 EZR RUNX1 GATA4 NQO1 TEK NTRK1 BCL6 ABL1 MRE11 ERCC4 TPMT RPA1 FLT1 FLT4 RAD51B CDK8 EPHB4 SMARCA4 PARP3 JUN BLM ERBB3 MYCL KLHL6 RPTOR TET2 CCND3 PAX5 ESR1 TENT5C CYP2C8 CDH2 MAF ARID1B SLC22A2 PRKCI GRIN2A MYD88 ESR2 EPHA6 CHD2 LZTR1 ERCC3 HLA-B INSR BMPR1A AXIN2 PTPRO PTPN11 PIK3CB MERTK ERRFI1 APCDD1 CYP2C19 TMPRSS2 MYCN HGF NOTCH1 CYP1B1 CDC73 SMAD2 CTNNA1 KEAP1 EWSR1 SRC FAT3 VEGFA AR CTNNB1 PMS2 ARID2 FBXW7 KEL IKZF1 FANCA QKI JAK2 TAF1 RAF1 SDHAF2 JAK3 FANCG FGF23 MAP2K1 KRAS FOXL2 SMARCB1 APC AXIN1 MAP2K2 CCN6 AXL CASP8 CDH1 SMAD3 CCNE1 ROS1 CUL4A MCL1 CREBBP RICTOR RUNX1T1 TP53 PRDM1 SPEN ADGRA2 BARD1 GATA1 HNF1A PTCH2 EPHB1 POLE CRBN IRF2 UGT1A1 ATRX MED12 RB1 TYRO3 PRKDC RAD52 PPARG EZH2 TOP2A PRKAR1A NOTCH2 BCORL1 BCOR ERBB2 MTHFR RAD51D BCL2 EMSY FANCF CUL3 ASXL1 LRP6 FLCN FH IGF1 SPTA1 MLH3 CHEK2 CTCF DAXX ALOX12B PARP4 CDK6 HSP90AA1 ARAF BRCA2 IDO1 PALB2 KDM6A MSH3 NSD1 MYC GNAQ PDGFRA IL7R INHBA DDR1 AKT3 FANCD2 XRCC3 REL CHD4 DPYD IDO2 CCND2 SDHA SDHD CRLF2 MST1R KMT2A ZBTB2 MDM2 DNMT3A U2AF1 KDM5C DIS3 CHUK GNAS GRM3 FUBP1 MLH1 FGF10 HDAC2 MYB TSC2 VHL CXCR4 TBX3 LRP1B CDKN1B TNF ERBB4 ZNF703 TIPARP MTAP AMER1 KIT MET NTRK2 FANCL LYN FANCI FRS2 PAK5 IRS2 CD22 FGF6 RAD21 XRCC2 MUTYH SMO CDH5 CDKN2A AKT2 KDM5A NUTM1 PTPRD IGF1R CDKN1A PARP1 BTK CDK4 IDH1 RAD51C EED FAS PDK1 RAD50 IKBKE PTEN RNF43 IGF2 RANBP2 HDAC1 ETV5 BRIP1 PIK3R2 PARP2 PPM1D ALK TRRAP CBFB TOP1 CYP3A4 ITPA PIK3C2B GATA2 SETD2 KDR MTOR ZNRF3 TSC1 ATR UMPS LTK XPC SPOP ABCC2 NF1 NUP93 FGF7 GLI1 EP300 MAGI2 SUFU SYK ERG GREM1 LRP2 FGF3 NOTCH4 TNKS BRAF SGK1 EPHA7 STAG2 BTG2 RBM10 HSD3B1 MEN1 GNA13 P2RY8 PRSS1 FGFR3 MKNK1 WT1 FCGR3A ACVR1B TNKS2 ERCC2 ARID1A AKT1 LMO1 PTCH1 SOX9 BAP1 ATM TNFAIP3 SULT1A1 TSHR FANCE CFTR CDH20 MAP2K4 GALNT12 STAT4 MITF EPHB6 GABRA6 PIK3C2G MAP3K1 ETV1 PRKN MSH6 CD79A FGF12 BRD4 JAK1 MC1R BRCA1 SDHC MEF2B MSH2 HLA-C PIK3CG FANCM ZNF217 CSF1R HOXB13 CIC FGFR4 BCL2L2 EPHA5 SLIT2 IGF2R CDK12 SMAD4 NFE2L2 PIK3C3 TP53BP1 PPP2R1A STAT3 DICER1 SOX10 ABL2 ARFRP1

Column: 277_2025_6274_MOESM4_ESM.xlsx-Supplementary_Table_3-Gene
Genes (449): SOCS1 CTNNA1 CHEK1 MC1R RARA GATA6 NPM1 ALOX12B UGT1A1 CBL GNAQ UGT1A6 CDKN1B GRIN2A ABL1 SRC PARP3 MST1R LYN AKT2 TNF PRKAR1A DDR1 IDO2 KRAS INHBA IKBKE TNFAIP3 CDK4 CD274 MYB CFTR SDHA SUFU PIK3C3 XRCC3 ARAF SYK PPARG MRE11 ARID2 EPHB6 PIK3CA JAK1 FLCN KEAP1 EMSY CDC73 SMARCB1 PRDM1 JAK3 BAP1 RAF1 EP300 JAK2 SOX10 BCL6 FANCI BCL2 NTRK3 KDM5C SLC19A1 ETV6 FGF10 WT1 EPHA5 AXIN1 SMAD3 FGFR3 SOX9 SDHB NKX2-1 AR IRS2 FANCG MTHFR NSD3 UMPS MITF GATA1 PRKCI MDM4 MAP3K1 STAT4 MCL1 ARID1A MAGI2 NOTCH2 MLH3 TET2 NOTCH3 GABRA6 RANBP2 SMO CDH2 CASP8 JUN AMER1 PTPRO CD70 ERBB4 SPOP MYC NTRK2 INSR CDK8 HNF1A BTG2 HGF NRP2 RUNX1 EPCAM CD22 MAPK1 NSD2 MAP2K1 IRF2 MYD88 FGFR2 TOP1 FRS2 FLT1 MERTK ACVR1B POLE SLC22A2 RBM10 ABL2 DOT1L NOTCH1 PMS2 EPHB1 CYP1B1 TOP2A INPP4B NTRK1 ERBB2 NTHL1 TPMT CYP2C8 EGFR NSD1 FGF3 CDK12 PIK3R1 PTCH1 SMARCD1 MYCL KDR GRM3 CBFB CCN6 FBXW7 KDM5A MAF ABCC4 TYRO3 XPO1 SOX2 PALB2 ERRFI1 ALK PDK1 CHD4 BACH1 RUNX1T1 FOXP1 FANCF CDKN1A KMT2D FUBP1 CDH5 FANCD2 PTEN BRAF IL7R NOTCH4 GALNT12 CTCF NUTM1 MED12 ATR IGF2R CREBBP XPC HOXB13 ABCC2 DDR2 PIK3CB CUL4A RAC1 KMT2A BCORL1 NT5C2 RPTOR FGF7 PRSS8 STK11 ERBB3 MAX SH2B3 PREX2 EZR ADGRA2 ZNF703 TP53BP1 MKNK1 FOXL2 CUL3 RAD50 NBN ERCC1 BLM CRBN IDH2 GATA3 VEGFA TMPRSS2 MLH1 LRP1B ATRX EPHA7 PTPN11 SGK1 LRP2 EPHA3 FGF19 FH IGF2 PTCH2 PBRM1 RAD51D TENT5C CYP3A4 PARP1 NF2 MSH6 ABCB1 CALR GLI1 SMARCA4 HFE RB1 IKZF1 AXIN2 EPHB4 KLHL6 SPEN SETD2 SDHC ZBTB2 NQO1 ASXL1 MTOR TRRAP IGF1 DICER1 TEK SMAD2 PPP2R2A KAT6A GSK3B SLCO1B3 GATA4 PRKN FAT3 TGFBR2 PRSS1 RET TNKS PIK3C2B CARD11 STAT3 CXCR4 PTPRD AXL TMEM127 PDGFRB ETV1 ABCG2 RAD51 SMAD4 PAX5 BRIP1 HDAC1 PIK3CG FAS CRLF2 AURKB BMPR1A HRAS MAP2K2 IDO1 RAD51C RAD21 CUL4B FGFR1 GNA13 NF1 U2AF1 PHLPP2 CCNE1 PLCG2 NCOR1 KIT HDAC2 GATA2 WRN PARP4 KMT2C PIM1 MAP3K13 BCOR NUP93 ETV5 FANCC MUTYH SNCAIP TAF1 ERCC2 CHD2 PRKDC AKT1 TSC1 EPHA6 RPA1 BRCA2 CSF3R CDK6 MET BRCA1 PAK5 RAD54L FGF14 CIC FGFR4 TDO2 ARFRP1 APCDD1 SPTA1 CD79A PDGFRA MTAP PDCD1LG2 PIK3C2G FAT1 PIK3R2 C8orf34 SF3B1 DNMT3A MAP2K4 VHL KEL DPYD BCR ZNF217 FLT4 RAD52 TP53 SLIT2 FANCL STAG2 MSH3 MDM2 ATM FGF6 BARD1 FANCA TNKS2 IRF4 SULT1A1 MYCN CRKL FLT3 PARP2 GREM1 RNF43 HLA-B BRD4 ROS1 ERG EWSR1 TSHR ITPA HLA-C AKT3 KDM6A ARID1B RICTOR GEN1 NFKBIA LTK SDHD CSF1R CDKN2A FGF23 HSD3B1 CYP2C19 REL IDH1 SDHAF2 CHEK2 LZTR1 TIPARP CYP2D6 CHUK GNAS NFE2L2 EED CYLD TBX3 FANCE ERCC3 PPM1D ZNRF3 PAK3 DIS3 EZH2 TSC2 FGF12 PPP2R1A RAD51B BCL2L2 DAXX CCND2 XRCC2 ESR2 FANCM CTNNB1 CDH1 BTK ERCC4 MAN1B1 MEN1 LRP6 CYP17A1 P2RY8 HSP90AA1 POLD1 APC CDH20 XRCC1 ESR1 CCND3 FCGR3A IGF1R QKI LMO1 MSH2
